Gene lists read by software from the paper's tables and supplementary files (Rummagene). Names were converted to human gene symbols, whatever the organism studied; row order is not kept.

Genes (5): POLR2A, SF3B1, PRPF6, POLD1, KPNB1
Column: 12862_2018_1242_MOESM1_ESM.docx-1-Gene
Caption: We isolated Leucocytozoon parasites from 38**1**  Additional details of sampling, methodology, and results. This file contains supplementary methods, data on the hosts from which Leucocytozoon samples were isolated (Table S1), the PCR primers used to generate Leucocytozoon nuclear sequence data (Table S2), a table showing the total number of samples for each haplotype used for species delimitation analyses (Table S3), GenBank accession numbers for each sample (Table S4), pairwise genetic distance matrices among samples of the cytb haplotype PERCAN01 (Table S5), pairwise genetic distance matrices among samples of the cytb haplotype ACAFLA03 (Table S6), posterior probabilities of species delimitation for bGMYC analyses (Table S7), results of single-locus species delimitation analyses (Table S8), and an overview of the suggested framework for identifying putative species of microbial symbionts (Table S9). (DOCX 245 kb)

Genes (5): POLD1, SF3B1, PRPF6, POLR2A, SEC24A
Column: 12862_2018_1242_MOESM1_ESM.docx-7-Gene; 12862_2018_Article_1242.nxml--Gene

Paper: PMC6117968
